Gene lists read by software from the paper's tables and supplementary files (Rummagene). Names were converted to human gene symbols, whatever the organism studied; row order is not kept.

Genes (5): HPRT1 HSPA1A NDN PDHA1 PGK1
Column: 1471-213X-9-44.nxml--Gene
Caption: 300 μl of lysis/binding buffer (DYNAL) at room temperature for 10 min. Dynabeads oligo(dT) **2**  Primer sequences for real-time PCR analysisHSP70PGK1PDHA1HPRT1NDNXIST

Paper: PMC2734572
